Source: Rummagene, which extracts columns of genes from supplementary tables. Genes are given as human symbols even where the study used another organism, and not in the table's order.

Genes (611): ABAT, ABCA5, ABCC8, ABHD13, ABITRAM, ABLIM2, ACCS, ACOT11, ACOT13, ACTA2, ACYP2, ADAM8, ADAMTS17, ADAMTS19, ADAMTSL2, ADCYAP1R1, ADI1, ADRA1D, AGT, AK9, AKAP5, AKNAD1, AKR1C3, ALDOC, AMY1C, ANK1, ANKAR, ANKRD7, APBA1, AQR, AR, ARB2A, ARC, ARHGAP17, ARHGAP27, ARLN, ARRDC3, ARRDC4, ARSA, ARSG, ARSL, ASCL1, ATOSA, ATP2B3, ATP8A1, B3GALT6, BCAS3, BCHE, BCL2, BEX1, BMF, BMP3, BORCS7, BRWD1, BTG1, BTG2, C11orf71, C12orf56, C14orf132, C14orf180, C15orf62, C19orf38, C1QTNF6, C1orf226, C1orf53, C22orf31, C9orf43, CACFD1, CACNA1B, CACNA2D1, CADPS, CALCOCO1, CAPN9, CAPS, CARF, CAV1, CAV2, CCDC102A, CCDC149, CCDC159, CCDC71, CCDC9B, CCNG2, CCT6B, CD59, CD82, CD86, CDCP2, CDKN1A, CDKN1C, CDNF, CEBPA, CEND1, CERK, CERS4, CFAP410, CFAP61, CFAP68, CHD6, CHGA, CHGB, CHRFAM7A, CHRM1, CHRM2, CHRM3, CHRNA7, CHST2, CHURC1, CIMAP1D, CITED2, CKMT1A, CLIC2, CLU, CMTM4, CNIH3, CNKSR3, COBL, COLEC12, COQ10B, COX6C, CPA1, CREBRF, CROCC, CSAD, CSGALNACT1, CTNNA2, CTSO, CTTNBP2NL, CUL7, CXCL12, CYCS, CYFIP2, CYP20A1, CYP2J2, CYP3A5, DAND5, DBH, DEPP1, DGLUCY, DHFR2, DHRS12, DIO2, DLC1, DLL1, DMRTA1, DNAH10, DNAJB6, DNAJC12, DOCK10, DOK7, DPY19L3, DTWD2, DUSP10, DUSP2, ECHDC2, ECHDC3, EDA2R, EDN2, EFCAB14, EGLN3, EGR1, EGR3, EIF4A2, ENPP1, EPB41L4A, EPHX2, ETS2, ETV2, EXD3, EXTL1, FAHD1, FAM107B, FAM229B, FAM234A, FAT4, FAXDC2, FBXL20, FCGBP, FECH, FEM1A, FGF7, FGGY, FHIT, FILIP1L, FLRT1, FLRT3, FMN2, FNDC5, FOLR1, FOS, FOSL2, FOXC1, FOXN2, FRMPD1, FST, FUNDC2, FXYD2, GADD45G, GALT, GARIN5A, GATM, GCAT, GCGR, GCHFR, GDE1, GDF15, GFRA1, GJD3, GLCCI1, GLIS1, GLT8D2, GNAO1, GNG7, GPCPD1, GPNMB, GPR155, GREB1, GRIN2C, GSTK1, GTF2IRD2, GUCY1A1, H2AC19, H2AC25, H2BC21, H2BW1, HBP1, HDAC9, HEPH, HERC1, HERC2, HEXD, HIF3A, HOGA1, HRH1, HSD11B2, HSPA5, HSPB7, HSPG2, HTRA1, ICA1, ID1, IDNK, IDUA, IFI27, IFI27L2, IFI6, IGFBP5, IL17D, IL17RA, ING4, INPP5D, INSL3, INSM1, INTS6, IQCN, IRF6, ITIH4, ITM2B, ITM2C, IVD, IVNS1ABP, JAK3, JCAD, JMJD4, JUN, KCNMA1, KCTD12, KCTD16, KDM5A, KITLG, KIZ, KLHDC8A, KLHL35, KLLN, KLRC1, KLRC4, LAMA4, LANCL1, LATS1, LDB3, LDLRAD4, LDOC1, LHPP, LHX8, LIMS2, LINGO2, LMF1, LMNTD2, LRATD1, LRP4, LRRC56, LRRN3, LSAMP, LSMEM1, LURAP1L, LY6D, LYPD6, LYRM9, MACROD2, MAFB, MAGEC1, MAGEC2, MAGI2, MAML3, MAOB, MAP1B, MAP6, MARK4, MATN2, MBTD1, MCF2L, MCTP1, MDM2, MED12, MEGF8, MFAP4, MFSD6, MIER1, MINDY1, MMP23B, MON2, MROH1, MROH7, MROH8, MSANTD4, MSC, MST1, MT-CO1, MT-ND2, MT1G, MTHFS, MTURN, MTUS2, MUC20, MVB12B, MVP, MXD1, MXD4, MYBPC3, MYL5, MYLIP, MYLK3, MYO10, MYO15B, MYO16, MYOZ1, MYZAP, N4BP2, NALCN, NDRG1, NDUFC2, NECTIN4, NELL1, NEURL1, NHLH2, NIPSNAP3B, NLGN4X, NLGN4Y, NOS1AP, NOXA1, NPEPL1, NPR1, NR0B2, NRBP2, NTN4, NUTM2F, NXPE3, OCA2, OGDHL, OPA3, PABPC5, PACS2, PARM1, PARVA, PAX1, PC, PCDH17, PCDH8, PCDH9, PCDHA4, PCDHB10, PCDHB11, PCDHB12, PCDHB14, PCDHB2, PCDHB4, PCDHB9, PCDHGA8, PCNX2, PCOLCE2, PCP4, PDCD4, PDE2A, PEX11G, PGAM2, PHLDA1, PHLDB1, PICK1, PLA2G1B, PLA2G6, PLCD4, PLCL1, PLD1, PLEKHB1, PLEKHG5, PLIN4, PLPP1, PNPLA7, PNRC1, POU5F1, PPARGC1A, PPM1H, PPY, PRAMEF5, PRMT6, PROX1, PRSS56, PSCA, PTGDS, PTGER4, PTP4A3, PTPRD, PYGO1, PYROXD2, QTGAL, RAB27B, RAB30, RABEP2, RABGAP1L, RALGAPA1, RAMP1, RAP2B, RAPGEF4, RAPGEF6, RBM47, RENBP, RETREG1, RFX5, RGCC, RGS4, RHBDL3, RHOB, RIMS2, RIN3, RMDN2, RNASET2, RNF213, RORC, RPA4, RPL22, RPS20, RPS27, RPS29, RPS6KA5, RRAD, RRM2B, RSPH1, RTN4RL1, S100A4, S1PR3, SAMD11, SCN3B, SCUBE1, SDSL, SELENOW, SEMA3B, SEMA5A, SEMA6A, SENP6, SEPTIN8, SERINC5, SERTAD1, SGK1, SGK3, SGPP2, SH3YL1, SHLD1, SIRAL2, SLC1A7, SLC31A1, SLC35D2, SLC35F3, SLC37A1, SLC38A1, SLC38A2, SLC44A3, SLC49A3, SLC6A2, SLC7A2, SLC8A3, SLC9A9, SLC9B1, SLITRK6, SMIM11, SMTNL2, SNAI2, SNAP91, SNX32, SOCS2, SOX2, SOX4, SPINK5, SPIRE2, SPOCK1, SPRY3, SPRYD4, SRD5A3, SRGAP1, SRPK3, SRSF8, SSTR2, SSUH2, ST6GAL2, ST8SIA2, STAT1, STAT2, STBD1, STS, SUGCT, SULF2, SULT1C4, SYN2, SYNDIG1, SYNE2, SYT1, TAB3, TACC2, TAFA3, TCEAL1, TCTA, TEKT4, TEKT5, TENT5C, TEX22, THADA, THRA, TIGAR, TM6SF2, TM7SF2, TMCC3, TMEM130, TMEM134, TMEM164, TMEM175, TMEM198, TMEM255A, TMEM35A, TMEM53, TMEM8B, TMPRSS6, TMSB4X, TMT1A, TMTC1, TOB1, TOM1L2, TOX, TOX3, TP53I3, TP53INP2, TP53TG3, TPK1, TRAPPC6A, TRIM63, TRMT10A, TSACC, TSGA10, TSHZ2, TSPAN31, TSPAN7, TST, TUG1, TXLNB, TXNDC15, TXNIP, UFSP1, USE1, USH1C, UTRN, VAMP8, VAPB, VIPR2, VMAC, VSIG10, VWA5B2, WFIKKN2, XKR6, YBEY, YPEL2, ZBED6, ZBTB1, ZBTB47, ZDHHC21, ZG16B, ZMAT1, ZMAT3, ZMAT4, ZMYND12, ZNF235, ZNF264, ZNF503, ZNF597, ZNF654, ZNF70, ZNF706, ZNF778, ZNF780A, ZNF780B, ZNF81, ZNF879, ZSCAN12, ZSWIM7
Column: 41420_2018_59_MOESM2_ESM.xls-Crizotinib-crizotinib
Caption: and subjected to a gene ontology analysis using Metascape (Fig. 2a, b; Supplementary Table **1**)  Supplementary Table 1

Genes (1033): AARS1, ABCD1, ABCD3, ABCG4, ABHD15, ABHD3, ACBD7, ACOT7, ACOT9, ACSL1, ACSS1, ACTN1, ACTN3, ACYP1, ADAMTS3, ADAMTS4, ADCY7, ADD2, ADD3, ADGRB1, ADM2, ADORA1, AEBP1, AGPAT2, AGTRAP, AIDA, AIF1L, AJUBA, AK5, AK7, ALCAM, ALDH1A1, ALDH1A3, ALDH1L2, ANG, ANGPTL4, ANKDD1A, ANKRD33B, ANKRD34A, ANKRD42, ANLN, ANP32E, ANXA11, AP1M2, APAF1, APLP1, APOL6, ARAP3, ARFGEF3, ARG2, ARHGAP11A, ARHGAP11B, ARHGAP19, ARHGAP31, ARHGAP33, ARHGAP45, ARHGEF26, ARHGEF28, ARHGEF39, ARHGEF40, ARHGEF6, ARL6, ARPC1B, ARSI, ASAP2, ASF1B, ASGR1, ASIC1, ASPM, ASRGL1, ASS1, ATAD2, ATAD5, ATF5, ATOH8, ATP1B2, ATP2A3, AUNIP, AURKA, AURKB, B4GALNT1, BARD1, BCAT1, BCORL1, BDKRB2, BEGAIN, BEND4, BIRC5, BLM, BMAL2, BORA, BRCA1, BRCA2, BRIP1, BSCL2, BUB1, BUB1B, C12orf75, C18orf54, C1QL1, C1QL4, C1QTNF5, C1R, C1orf21, C21orf58, C2CD3, C2orf72, C2orf81, C5orf34, C9orf40, CABYR, CACHD1, CACNG4, CALML4, CAMK2N2, CAND2, CAP2, CAPN5, CARD10, CARS1, CASP4, CAVIN1, CBR3, CBX4, CCDC136, CCDC18, CCDC40, CCDC74B, CCDC80, CCL27, CCNA2, CCNB1, CCNB2, CCND3, CCNF, CCNYL1, CD248, CD9, CDC14B, CDC20, CDC25A, CDC25C, CDC42, CDC45, CDC7, CDCA2, CDCA3, CDCA4, CDCA5, CDCA7, CDCA7L, CDCA8, CDK1, CDK2, CDKN2D, CDKN3, CDR2, CDT1, CENPA, CENPE, CENPF, CENPH, CENPI, CENPK, CENPL, CENPM, CENPN, CENPO, CENPP, CENPU, CENPW, CEP112, CEP135, CEP152, CEP19, CEP55, CEP72, CFD, CGN, CHAC2, CHAF1A, CHAF1B, CHAT, CHDH, CHEK1, CHEK2, CHRNB4, CHST11, CHST3, CIB2, CILP2, CIT, CITED1, CKAP2L, CKS1B, CLEC16A, CLIC1, CLIC4, CLIC5, CLIP2, CLMN, CLSPN, CLTC, CMTM1, CNN2, CNTRL, COL27A1, COL6A6, COL9A3, COLGALT1, COPS7B, COQ2, CORO1A, CORO2A, CORO6, CRABP1, CRABP2, CRYGC, CRYM, CSDC2, CSPG5, CSRNP1, CSRP2, CTNNAL1, CXCL16, CXCR4, CYB561, CYP27C1, CYRIA, CYSTM1, DAAM2, DACT3, DAGLA, DBF4, DBNDD2, DCLK1, DCLRE1B, DDIAS, DDN, DDX39A, DDX60, DEF6, DEPDC1, DEPDC1B, DGKG, DHFR, DIAPH1, DIAPH3, DIP2A, DLG2, DLGAP5, DLK1, DLK2, DNA2, DNAAF19, DNAAF4, DNAH11, DNAJC22, DNMT1, DNMT3B, DOCK11, DONSON, DPF1, DPYSL5, DRC10, DRD5, DSCC1, DSN1, DTL, DUSP4, DUSP6, DYNC1I1, DYNC2I2, E2F1, E2F2, E2F7, E2F8, EBF1, ECM1, ECT2, EFCAB10, EFCAB11, EGFL7, EHBP1L1, EHD4, EIF4E3, ELF4, ELK3, ELOVL1, EMP3, ENDOG, ENKD1, ENO2, EPHB3, EPOR, EPS8L1, ERCC6L, ESCO2, ESPL1, ETNK2, ETV1, EXO1, EXOC7, FAAP24, FADS2, FAM110D, FAM114A1, FAM131B, FAM184A, FAM209A, FAM209B, FAM222A, FAM53A, FAM78B, FANCD2, FANCI, FANCM, FARP1, FBLN1, FBLN7, FBXO43, FBXO5, FERMT2, FEZ1, FGFRL1, FHL3, FHOD1, FIRRM, FKBP1B, FLI1, FMNL3, FNDC11, FNDC3B, FOSL1, FOXD2, FOXM1, FRMD4A, FRY, G2E3, GABPB1, GAP43, GAREM2, GAS2L3, GBX2, GCH1, GEN1, GFOD1, GFPT1, GFPT2, GGCT, GIMAP2, GINS1, GINS2, GINS4, GK, GK3, GLI1, GLYATL1, GMNN, GNB3, GNG2, GNL1, GPR160, GPR180, GPR19, GPRIN1, GPX3, GRAMD1C, GRB10, GTSE1, GXYLT1, H1-10, H1-5, H2AC1, H2AC11, H2AC13, H2AC16, H2AC17, H2AC20, H2BC11, H2BC26, H2BC3, H3C10, H3C13, H3C15, H3C2, H3C4, H3C7, H3C8, H4C11, H4C12, H4C13, H4C15, H4C2, H4C3, H4C4, H4C6, H4C8, H4C9, HAPLN3, HASPIN, HAUS7, HAUS8, HELLS, HERC5, HES4, HEY1, HEYL, HJURP, HLA-DPB1, HMCES, HMGB2, HMGB3, HMMR, HMOX1, HOMER2, HROB, HS6ST2, HSPA12A, HSPA2, ICAM4, IER5L, IFI44, IKZF1, IL17RD, IL1RAP, IL27RA, IL4R, IL7, IMPA2, IMPDH1, INCENP, INF2, INPP5A, INPP5F, IQCC, IQCE, IQGAP1, IQGAP3, IQSEC2, IRF3, IRX3, ISLR, ISLR2, ISYNA1, ITGA5, ITGA9, ITGB1BP1, ITPK1, ITPKA, ITPKB, ITPRIPL1, JADE2, JAKMIP1, JDP2, JPT1, KAZALD1, KCNC1, KCNC3, KCNG1, KCNMB4, KDELR3, KHK, KIF11, KIF14, KIF15, KIF17, KIF18A, KIF20A, KIF20B, KIF22, KIF23, KIF24, KIF26A, KIF2C, KIF4A, KIF5C, KIFC1, KIR3DL1, KLF4, KLHL13, KLHL5, KLHL7, KMT5A, KNL1, KNSTRN, KNTC1, KPNA2, KRT32, L1CAM, LAG3, LAMA1, LAMP3, LASP1, LATS2, LCN15, LDAF1, LDLR, LEAP2, LGALS1, LIMD2, LIN54, LINGO1, LMCD1, LMNB1, LMO7, LNP1, LNPK, LOXL1, LPAR3, LRATD2, LRP11, LRR1, LRRC49, LRRC73, LRRC75B, LRRC8E, LSM11, LSP1, LTBP1, LUM, MAD2L1, MAD2L2, MAN1B1, MAN1C1, MAP1A, MAP3K1, MAP3K6, MAPK1, MAPRE2, MARCHF11, MARCHF3, MASTL, MB21D2, MCM10, MCM2, MCM3, MCM4, MCM5, MCM6, MCM7, MCUB, MDC1, MDFI, MDFIC, MEIS3, MELK, MERTK, MFSD2A, MGAT4A, MICA, MICB, MICOS10-NBL1, MIS18BP1, MKI67, MLKL, MMS22L, MND1, MOXD1, MPP1, MPP2, MRAP2, MSH5, MSH6, MSX1, MTFR2, MTHFD1L, MTHFD2, MTMR11, MUC1, MVK, MXD3, MYB, MYBL1, MYBL2, MYCL, MYH10, MYLK, MYRIP, NAA50, NACAD, NACC2, NASP, NAT2, NAV1, NAV2, NCAPD2, NCAPD3, NCAPG, NCAPG2, NCAPH, NCAPH2, NDC1, NDC80, NDE1, NECTIN1, NECTIN2, NEIL3, NEK2, NEK3, NEMP1, NES, NET1, NFKBIB, NHS, NIBAN1, NIBAN2, NID1, NKD2, NMB, NMRAL1, NMU, NOTCH3, NPAS2, NPHP1, NQO1, NQO2, NR3C1, NRARP, NRGN, NRIP3, NRM, NRP2, NRTN, NSD2, NT5E, NTN1, NUF2, NUP155, NUP210, NUP62CL, NUSAP1, NYNRIN, ODAD3, ODAM, OGFRL1, OIP5, OLFML2A, ORC1, OSBPL10, OTULINL, P4HA2, PACSIN1, PACSIN3, PAG1, PAK1, PALM3, PALMD, PAQR4, PAQR5, PARP9, PARPBP, PASK, PAX6, PBK, PBX3, PBX4, PCDH1, PCDHA1, PCDHAC2, PCK2, PCLAF, PCMT1, PCNA, PCSK5, PDE4A, PDE5A, PDIA5, PDLIM2, PDLIM5, PDS5A, PEG3, PFKFB2, PFKFB3, PFN2, PHF19, PHGDH, PIERCE1, PIF1, PIMREG, PIR, PITPNM1, PKIB, PKMYT1, PKN3, PLA2G4A, PLAUR, PLCD3, PLCXD1, PLEKHA2, PLEKHA4, PLEKHA6, PLK1, PLK4, PLOD1, PLPP2, PML, PMM1, PNMT, POC1A, POGLUT3, POLA2, POLD1, POLE, POLE2, POLQ, PPEF1, PPFIA4, PPFIBP2, PPIL6, PPM1E, PPM1F, PPP1R13L, PPP1R18, PRC1, PRDM12, PRIM1, PRIM2, PRIMA1, PRKACB, PRKCA, PRKCD, PRKCE, PROC, PROCR, PROSER2, PRPH2, PRR11, PRSS12, PRSS2, PRSS53, PSAT1, PSMC3IP, PSRC1, PTN, PTPN18, PTPRU, PTTG1, PTTG2, RAB11FIP5, RAB15, RAB26, RAB27A, RAB3IL1, RAB42, RACGAP1, RAD51, RAD51B, RAD54B, RAD54L, RARG, RASD2, RASGRP2, RASIP1, RASL10B, RASSF2, RASSF7, RBL1, RCN3, RDM1, RDX, RECQL4, REEP4, RELL1, REM2, RET, RFC2, RFC3, RFC4, RFC5, RFFL, RFLNB, RFX2, RGS10, RGS14, RGS9, RHBDF1, RHEBL1, RHOF, RIC1, RMI2, RNASEH2A, RND2, RNF125, RNF157, RNF7, ROR1, RPRD1A, RPS6KA1, RPS6KL1, RRAS, RRM1, RRM2, RSKR, RTKN2, RTN4R, RTTN, RUMY1, RUMY4, RUSC1, S100A10, S100A11, S100A3, SACK1D, SAMD9L, SAMHD1, SAP25, SAPCD1, SAPCD2, SAXO6, SCN5A, SEC24D, SEC61A2, SEMA5B, SEPTIN6, SERPINA6, SFXN3, SGMS2, SGO1, SGO2, SH2B3, SH2D3C, SH3BP1, SH3GL3, SH3PXD2A, SH3RF1, SH3TC1, SHB, SHC1, SHC3, SHCBP1, SHISA3, SHMT1, SHOX2, SIGLEC16, SIPA1, SIRPA, SIX4, SKA1, SKA2, SKA3, SKP2, SLBP, SLC16A14, SLC16A3, SLC16A5, SLC19A3, SLC1A3, SLC1A5, SLC29A2, SLC2A1, SLC30A3, SLC3A2, SLC45A3, SLC4A11, SLC4A8, SLC6A15, SLC7A11, SLC7A5, SLCO3A1, SLCO4A1, SLF1, SLF2, SMC2, SMC4, SMPD3, SNRNP48, SNX25, SOCS3, SOX12, SPA17, SPAG5, SPATA13, SPATA6, SPC24, SPC25, SPDEF, SPDL1, SPEF1, SPHK1, SPINK2, SPINK4, SPRED1, SPRED2, SPSB2, SRGAP2, SRGAP2B, SRGAP2C, SRRM3, SSBP4, SSH2, ST3GAL5, STAC2, STARD5, STEAP1, STEAP1B, STIL, STIM2, STK32C, STRA6, STRIP2, STXBP5, SUFU, SUN2, SUV39H1, SV2A, SVIL, SYNPO2, SYT9, TACC1, TACC3, TAGLN2, TAGLN3, TBC1D1, TBC1D31, TBCD, TBXA2R, TCF15, TCF7, TCOF1, TEAD4, TEDC1, TEDC2, TEKT2, TESMIN, TET1, TEX15, TEX19, TFEB, TGFB1, THEMIS2, TICRR, TJP2, TK1, TLR3, TMC6, TMEM100, TMEM107, TMEM108, TMEM121, TMEM151B, TMEM158, TMEM237, TMEM245, TMEM52, TMEM54, TMEM63C, TMEM67, TMPO, TMSB15A, TMT1B, TNFAIP2, TNFSF9, TNS3, TOP2A, TOX2, TPPP3, TPX2, TRAF2, TRAF3IP2, TRDMT1, TREX1, TRIB2, TRIB3, TRIM3, TRIM46, TRIM47, TRIM7, TRIP10, TRIP13, TRNP1, TROAP, TRPM4, TRPV2, TTC21A, TTC7A, TTK, TUBA1A, TUBA1B, TUBA1C, TUBA3C, TUBA4A, TUBB, TUBB2A, TUBB2B, TUBB3, TUBB4B, TUBB6, TUBB8, TUBG1, TWF2, TXNRD1, TYMS, UBE2C, UBE2S, UBE2T, UHRF1, ULBP1, UNC5B, UNC5C, UPP1, VAMP1, VASH2, VAT1, VAT1L, VCAN, VLDLR, VWA1, VWF, WDHD1, WDR44, WDR54, WDR62, WDR76, WDR86, WEE1, WHRN, WNT5B, WT1, YARS1, YBX2, ZBTB46, ZCCHC8, ZFYVE28, ZNF367, ZNF442, ZNF587, ZNF608, ZNF695, ZNF726, ZNFX1, ZWILCH, ZWINT
Column: 41420_2018_59_MOESM2_ESM.xls-Crizotinib-Unnamed_1
Caption: and subjected to a gene ontology analysis using Metascape (Fig. 2a, b; Supplementary Table **1**)  Supplementary Table 1

Genes (822): ABAT, ABCC5, ABCC8, ABITRAM, ABLIM2, ACACB, ACAD10, ACCS, ACOT11, ACOT13, ACYP2, ADAM8, ADAMTS13, ADAMTS17, ADAMTS19, ADAMTSL2, ADAP2, ADCYAP1R1, ADGRA3, ADGRB3, ADI1, ADRA1D, AFF2, AGT, AKNAD1, AKR1C1, AKR1C3, ALDH5A1, ALDH6A1, ALDH7A1, ALDOC, ALG2, ALKBH7, AMT, AMY1C, ANAPC16, ANK1, ANKAR, ANKRD7, ANKS6, APBA1, APBA2, AQR, AR, ARAF, ARB2A, ARGLU1, ARHGAP4, ARHGEF37, ARLN, ARMC12, ARSG, ARSL, ARVCF, ASCL1, ATF6B, ATOH7, ATOSA, ATP2B3, ATP8A1, ATXN3, B3GALT6, BCAS3, BCHE, BCKDHB, BCL2, BCLAF1, BDH1, BDH2, BKGD, BLTP1, BMF, BMP3, BORCS7, BTBD7, BTG1, C10orf95, C11orf58, C11orf71, C14orf132, C14orf180, C15orf62, C19orf38, C1QTNF6, C1orf53, C22orf31, C2orf68, C5orf63, C9orf43, CACFD1, CACNA1B, CACNA2D1, CACNA2D2, CADPS, CALCOCO1, CAPN9, CAPS, CARF, CASD1, CAV1, CAV2, CCDC102A, CCDC149, CCDC154, CCDC159, CCDC9B, CCNG2, CCT6B, CD300LB, CD59, CDKN1C, CDNF, CEBPA, CERK, CERS4, CFAP410, CFAP61, CFAP68, CHD6, CHGA, CHGB, CHIC1, CHMP1B, CHRFAM7A, CHRM1, CHRM2, CHRM3, CHRNA7, CHST15, CHST2, CHURC1, CIMAP1D, CITED2, CKMT1A, CLIP4, CLTRN, CLU, CMTM4, CNIH3, CNKSR3, COL11A2, COLEC11, COLEC12, COLQ, COMMD6, COMP, COQ10B, COX8C, CRACR2B, CREBBP, CREBRF, CREG1, CROCC, CRTC1, CRYAB, CRYL1, CSAD, CTNNA2, CTSO, CTTNBP2NL, CUL3, CUL7, CUX1, CXCL1, CXCL12, CXXC4, CYB561A3, CYCS, CYFIP2, CYP20A1, CYP2J2, CYP3A5, CYP3A7, DAND5, DAPK1, DBH, DDO, DDX46, DELE1, DENND2B, DGLUCY, DHFR2, DHRS12, DHRS4, DHRS4L2, DIO2, DIPK1A, DLC1, DLL1, DMAC1, DMAC2L, DMRTA1, DNAH10, DNAJC12, DNAJC21, DNAJC30, DNAJC4, DNPH1, DOC2B, DOCK10, DOK4, DOK6, DOK7, DPF3, DPY19L3, DRD4, DTD2, DTWD2, DUSP10, DUSP2, ECHDC2, ECHDC3, ECPAS, EDA2R, EDN2, EFCAB14, EGLN3, EGR1, EHD3, EIF4A2, EIF4B, ELK4, EMC10, ENDOV, ENPP1, EPB41L1, EPB41L4A, EPHX2, ETS2, ETV2, EVC, EXD3, EXTL1, EYA4, FAM107B, FAM117A, FAM13B, FAM217B, FAM229B, FAM234A, FAT4, FAXDC2, FBRSL1, FBXL17, FBXL20, FBXO10, FBXO15, FCGBP, FCRLB, FECH, FEM1A, FGF7, FGFR2, FGGY, FHIT, FIGN, FILIP1L, FLRT1, FLRT3, FMN2, FOLR1, FOSL2, FOXD4, FOXN2, FRMPD1, FST, FUNDC2, FYCO1, FZD4, GABPB2, GADD45G, GARIN5A, GARNL3, GATA2, GATM, GCAT, GCG, GCGR, GCHFR, GDE1, GFRA1, GGT5, GJD3, GLCCI1, GLIS1, GLT8D2, GNAO1, GNG7, GNPTG, GOLGA8A, GOLGB1, GPCPD1, GPNMB, GPR155, GREB1, GTF2IRD2, GUCY1A1, H2AC25, H2BW1, HAND1, HAS3, HBP1, HDAC9, HERC1, HERC2, HEXD, HGSNAT, HMBOX1, HMCN1, HOGA1, HOPX, HSD11B2, HSPA5, HSPG2, HTRA1, ICA1, ID1, ID2, ID3, IDNK, IDUA, IFI27, IFI27L2, IFI6, IFIH1, IGBP1, IGDCC3, IGFBP5, IL17D, ING4, INSL3, INSM1, IQCN, IRF6, ITGA11, ITIH4, ITM2B, ITPRIPL2, IVD, IVNS1ABP, JAK3, JCAD, JMJD4, JUN, KCNMA1, KCTD12, KCTD16, KDM5A, KITLG, KIZ, KLHDC1, KLHL24, KLHL31, KLHL35, KLRC1, KLRC4, KRABD5, KRTAP10-1, LAMP2, LANCL1, LATS1, LBX2, LDB3, LDLRAD4, LDOC1, LETMD1, LGR4, LHPP, LHX8, LIMS2, LINGO2, LINGO4, LMF1, LMNTD2, LPAR1, LRATD1, LRRC56, LRRD1, LRRN2, LRRN3, LSAMP, LSM3, LSMEM1, LTBP4, LURAP1L, LYPD5, LYPD6, LYPLAL1, LYRM9, MACROD2, MAFB, MAGEC2, MAGI2, MAML3, MANSC1, MAOB, MAP1B, MAP6, MARK4, MATN2, MAVS, MBTD1, MCPH1, MCTP1, MED12, MEGF8, METTL25, MFAP4, MFSD6, MFSD8, MIA3, MIER1, MINDY1, MMAA, MMP15, MMP23B, MOB3C, MON2, MPI, MPRIP, MROH1, MROH7, MROH8, MSC, MST1, MT-ATP6, MT-ATP8, MT-CO1, MT-CO3, MT-CYB, MT-ND2, MT-ND4, MT-ND5, MT1G, MT1X, MTARC1, MTHFS, MTURN, MTUS2, MUC20, MVB12B, MVP, MXD1, MXD4, MYBPC3, MYH3, MYL5, MYLIP, MYLK3, MYO15B, MYO16, MYO1F, MYZAP, N4BP2, NALCN, NBR1, NDRG1, NDUFC2, NEK1, NELL1, NEURL1, NFATC4, NHLH2, NIPSNAP3B, NLGN4X, NLGN4Y, NMNAT1, NOXA1, NPEPL1, NR0B2, NRBP2, NT5DC1, NTN4, NTNG2, NUDT7, NUFIP2, NUMA1, OCA2, OGDHL, OGT, OLA1, OPA3, OR5K3, P2RY1, PABPC5, PACS2, PAIP2B, PARM1, PARVA, PAX1, PAX8, PC, PCDH17, PCDH8, PCDH9, PCDHA4, PCDHB10, PCDHB11, PCDHB12, PCDHB14, PCDHB16, PCDHB2, PCDHB4, PCDHB8, PCDHB9, PCNX2, PCNX4, PCOLCE2, PCP4, PDCD4, PDCD6IP, PDE2A, PEX11G, PFDN4, PGAM2, PGAP3, PGM5, PHKA1, PHKG1, PICK1, PIGZ, PKDCC, PLA2G12A, PLA2G1B, PLA2G6, PLAC8L1, PLCD4, PLCL1, PLD1, PLEKHB1, PLEKHG5, PLIN4, PLIN5, PLPP6, PMPCB, PNPLA7, PNRC1, POU6F2, PPARGC1A, PPM1H, PPP1R3B, PPP1R3E, PPP1R9A, PRAMEF5, PRDM5, PRKAR1B, PRMT6, PRNP, PROX1, PRR3, PSCA, PTGDS, PTGER4, PTGR1, PTK2, PTK2B, PTPRD, PTPRK, PYGO1, PYROXD2, QTGAL, R3HDM2, RAB27B, RAB30, RABEP2, RABGAP1L, RALGAPA1, RAP2B, RAPGEF2, RAPGEF4, RAPGEF6, RASAL3, RASL11B, RBM47, RETREG1, RFX5, RGCC, RHBDL3, RHCE, RHOB, RIGI, RIMBP3, RIMS2, RIN3, RMDN2, RNASET2, RNF213, ROBO1, RORC, RPAP2, RPL15, RPL22, RPL28, RPL37, RPL37A, RPS14, RPS20, RPS23, RPS29, RPS6KA5, RRAGB, RSAD2, RSL1D1, RSPH1, RTN3, RXRA, S100A4, S1PR3, SAMD11, SAP18, SARM1, SCN3B, SCUBE1, SDSL, SELENOW, SEMA3B, SEMA5A, SEMA6A, SENP6, SEPTIN8, SERINC5, SGK1, SGK3, SGPL1, SGPP2, SH3BGR, SH3BGRL, SH3BP2, SH3YL1, SHD, SHLD1, SIGLEC6, SIRAL2, SLC1A7, SLC24A1, SLC25A16, SLC29A4, SLC2A11, SLC31A1, SLC35D2, SLC35F3, SLC37A1, SLC38A10, SLC38A2, SLC40A1, SLC44A3, SLC4A4, SLC4A5, SLC6A2, SLC6A9, SLC7A2, SLC8A3, SLC9B1, SLITRK6, SMAD9, SMIM11, SMIM45, SMTNL2, SNAP91, SOCS2, SOX2, SOX4, SOX9, SPARC, SPATA6L, SPEG, SPIN3, SPINK5, SPIRE2, SPOCK1, SPRY3, SPRYD4, SRD5A3, SRGAP1, SRPK3, SRRM2, SRSF8, SSPN, SSTR2, SSUH2, ST6GAL2, ST6GALNAC5, ST8SIA2, STAT1, STAT2, STBD1, STEAP3, STMN1, STOX1, STS, STX12, STX19, SUGCT, SUSD5, SYN2, SYNE2, SYT1, SYTL2, TAB3, TACC2, TAFA3, TAS2R19, TAS2R30, TBX20, TCEAL1, TEAD1, TEKT5, TEN1, TENT5C, TFF2, THADA, THRA, TM6SF2, TMBIM4, TMCC1, TMCC3, TMCO4, TMEM106B, TMEM117, TMEM127, TMEM130, TMEM134, TMEM164, TMEM187, TMEM198, TMEM255A, TMEM35A, TMEM42, TMEM53, TMEM86A, TMEM8B, TMLHE, TMTC1, TNFRSF25, TNFSF4, TOM1L2, TOX, TOX3, TP53I3, TP53INP2, TPCN1, TPD52, TPD52L1, TPK1, TPP1, TRAPPC6A, TRIB1, TRIM63, TRIM66, TRMT10A, TSGA10, TSHZ2, TSPAN31, TSPOAP1, TST, TTC14, TUBE1, TUG1, TXLNB, TXNDC15, UBA7, UBE2D4, UBE3A, UFSP1, UQCRB, USE1, USH1C, USP36, USP9X, UTRN, VAMP8, VAPB, VCY, VIPR2, VMAC, VSIG10, VWA5B2, WBP1, WDFY3, WDR26, XKR6, XRRA1, YBEY, YPEL1, YPEL2, ZBED11, ZBED3, ZBED6, ZBTB1, ZBTB47, ZCWPW1, ZDHHC21, ZG16B, ZMAT1, ZMAT3, ZMAT4, ZMYND12, ZNF157, ZNF235, ZNF264, ZNF33A, ZNF33B, ZNF428, ZNF491, ZNF493, ZNF501, ZNF532, ZNF541, ZNF558, ZNF561, ZNF577, ZNF658, ZNF70, ZNF706, ZNF778, ZNF780A, ZNF780B, ZNF785, ZNF81, ZNF879, ZSWIM5, ZSWIM7
Column: 41420_2018_59_MOESM2_ESM.xls-Alectinib-alectinib
Caption: and subjected to a gene ontology analysis using Metascape (Fig. 2a, b; Supplementary Table **1**)  Supplementary Table 1

Genes (1333): AARS1, ABCD1, ABCD3, ABCG4, ABHD12, ABHD15, ABHD2, ABHD3, ABL1, ACAT2, ACBD7, ACLY, ACOT7, ACOT9, ACSL1, ACTL8, ACTN1, ACTN3, ACYP1, ADAM15, ADAMTS3, ADAMTS4, ADCY3, ADCY7, ADD2, ADD3, ADGRB1, ADM2, ADORA1, AEBP1, AGAP3, AGER, AGFG2, AGPAT2, AGTRAP, AIDA, AIF1L, AKR1E2, ALCAM, ALDH1A1, ALDH1A3, ALDH1L2, AMOTL1, ANG, ANGPTL4, ANKDD1A, ANKHD1, ANKRD34A, ANKRD42, ANLN, ANP32E, ANXA11, AP1M2, AP1S1, APAF1, APLP1, APOL6, ARAP3, ARFGEF3, ARG2, ARHGAP11A, ARHGAP11B, ARHGAP19, ARHGAP31, ARHGAP33, ARHGDIB, ARHGEF2, ARHGEF25, ARHGEF26, ARHGEF28, ARHGEF39, ARHGEF40, ARHGEF6, ARID3A, ARL6, ARL6IP1, ARL6IP6, ARMH3, ARPC1B, ARSI, ART5, ASAP2, ASB1, ASF1B, ASGR1, ASIC1, ASL, ASNS, ASPHD1, ASPHD2, ASPM, ASRGL1, ASS1, ATAD2, ATAD5, ATL3, ATOH8, ATP1B2, ATP1B3, ATP2A3, ATP7A, AUNIP, AURKA, AURKB, B4GALNT1, BAD, BARD1, BCAS4, BCAT1, BCL2L12, BDKRB2, BEGAIN, BEND4, BIRC5, BLM, BMAL2, BORA, BRCA1, BRCA2, BRI3BP, BRICD5, BRIP1, BSCL2, BUB1, BUB1B, C12orf75, C16orf86, C18orf54, C19orf81, C1QL1, C1QL4, C1QTNF5, C1R, C1orf21, C21orf58, C2CD3, C5orf34, C9orf40, CABYR, CACHD1, CACNB3, CACNG4, CALM3, CALML4, CAMK2N2, CAND2, CAP2, CAPN5, CARD10, CARS1, CASP4, CASP8, CAVIN1, CBR3, CBX4, CBX5, CCDC134, CCDC136, CCDC157, CCDC18, CCDC34, CCDC40, CCDC74B, CCDC80, CCDC88B, CCDC88C, CCL27, CCNA2, CCNB1, CCNB2, CCND3, CCNE2, CCNF, CCNYL1, CD14, CD248, CD9, CDC14B, CDC20, CDC23, CDC25A, CDC25C, CDC42, CDC45, CDC6, CDC7, CDCA2, CDCA3, CDCA4, CDCA5, CDCA7, CDCA7L, CDCA8, CDK1, CDK2, CDKN2D, CDKN3, CDR2, CDT1, CENPA, CENPE, CENPF, CENPH, CENPI, CENPK, CENPL, CENPM, CENPN, CENPO, CENPP, CENPQ, CENPU, CENPW, CEP104, CEP112, CEP128, CEP135, CEP152, CEP170B, CEP19, CEP43, CEP55, CEP70, CEP72, CEP85, CEP89, CFD, CGN, CHAC2, CHAF1A, CHAF1B, CHAT, CHEK1, CHEK2, CHRNA3, CHRNA5, CHRNB4, CHST11, CHST3, CHTF18, CIB1, CIB2, CILP2, CIT, CITED1, CKAP2, CKAP2L, CKAP5, CKB, CKS1B, CKS2, CLEC16A, CLIC1, CLIC4, CLIC5, CLMN, CLSPN, CLSTN3, CLTB, CLTC, CLVS2, CMC2, CMTM1, CNN2, CNTRL, COL27A1, COL6A6, COL9A3, COLGALT1, COMTD1, COPS7B, COPZ2, COQ2, CORO1A, CORO2A, CORO6, CRABP1, CRABP2, CRELD1, CRYGC, CRYM, CSDC2, CSE1L, CSPG5, CSRNP1, CSRP2, CTNNAL1, CXCR4, CYB561, CYRIA, CYSTM1, DAAM2, DACT3, DAGLA, DBF4, DBNDD2, DCAF15, DCK, DCLK1, DCLRE1B, DCTPP1, DDB2, DDIAS, DDN, DDR1, DEF6, DEK, DEPDC1, DEPDC1B, DGKA, DGKG, DHCR24, DHFR, DHRS11, DIAPH1, DIAPH3, DIP2A, DLG2, DLGAP5, DLK1, DLK2, DLX5, DLX6, DNA2, DNAAF19, DNAAF4, DNAH11, DNAJC22, DNAJC9, DNAL1, DNMT1, DNMT3B, DOCK11, DOCK5, DOCK9, DOK3, DONSON, DPCD, DPF1, DPYSL5, DRC10, DRD5, DSCC1, DSN1, DTL, DTYMK, DUSP4, DUSP5, DUSP6, DUSP9, DYNC1I1, DYNC2I2, E2F1, E2F2, E2F7, E2F8, EAF2, EBF1, ECM1, ECT2, EFCAB10, EFCAB11, EGFL7, EHBP1L1, EHD4, EIF2AK3, EIF4E3, ELF4, ELK3, ELOVL1, EML3, EMP3, ENDOG, ENKD1, ENO2, ENTPD8, EPB41L2, EPHA4, EPHB2, EPHB3, EPOR, EPS8L1, ERBB3, ERCC6L, ERI2, ERO1A, ESCO2, ESPL1, ETNK2, ETV1, EXO1, EXOC7, EXOSC8, EZH2, FAAP24, FADS2, FAM110D, FAM111B, FAM114A1, FAM131B, FAM184A, FAM209A, FAM209B, FAM222A, FAM53A, FAM78B, FANCC, FANCD2, FANCG, FANCI, FANCM, FARP1, FBLN1, FBLN7, FBXO22, FBXO43, FBXO5, FEN1, FERMT2, FEZ1, FGFRL1, FHOD1, FIGNL1, FIGNL2, FIRRM, FKBP1B, FKBP4, FLI1, FLOT1, FLYWCH1, FMNL3, FNDC3B, FOS, FOSL1, FOXD2, FOXD3, FOXH1, FOXM1, FOXRED1, FRMD5, FRY, FYRD1, G2E3, GABPB1, GALC, GAP43, GAPVD1, GAREM2, GAS2L3, GBX2, GCH1, GDF15, GEN1, GFOD1, GFPT1, GFPT2, GGCT, GGH, GINS1, GINS2, GINS3, GINS4, GK, GK3, GLB1L, GLI1, GLS2, GLYATL1, GMNN, GMPPB, GMPR, GNAS, GNB3, GNG2, GNL1, GPR137C, GPR160, GPR19, GPR20, GPRC5C, GPRIN1, GPSM1, GPX3, GRAMD1C, GRB10, GSN, GSTCD, GTSE1, GXYLT1, H1-0, H1-10, H1-2, H1-3, H1-4, H1-5, H2AC1, H2AC11, H2AC12, H2AC13, H2AC14, H2AC16, H2AC17, H2AC20, H2AZ1, H2AZ2, H2BC11, H2BC26, H2BC3, H3C10, H3C13, H3C15, H3C2, H3C4, H3C7, H3C8, H4C1, H4C11, H4C12, H4C13, H4C15, H4C2, H4C3, H4C4, H4C6, H4C8, H4C9, HAPLN3, HASPIN, HAT1, HAUS2, HAUS5, HAUS7, HAUS8, HBEGF, HBQ1, HDAC8, HEG1, HELLS, HERC5, HES4, HEY1, HEYL, HIP1R, HIRIP3, HJURP, HLA-DPB1, HMCES, HMGB2, HMGB3, HMGN5, HMMR, HMOX1, HOMER2, HOXD13, HROB, HS1BP3, HS6ST2, HSD17B7, HSP90AA1, HSPA14, HSPA2, HSPA4L, HYCC1, ICAM2, ICAM4, ICMT, IDS, IER3, IER5, IFI44, IFT56, IGLON5, IKZF1, IL17RD, IL1RAP, IL27RA, IL4R, IL7, IMPA2, IMPDH1, INCENP, INF2, ING1, ING2, INPP5A, INPP5F, IQCC, IQCE, IQGAP1, IQGAP3, IQSEC2, IRF3, IRX3, IRX5, ISLR, ISLR2, ISYNA1, ITGA5, ITGA9, ITGAE, ITGB1BP2, ITGB3BP, ITGB4, ITPK1, ITPKA, ITPRIPL1, JADE2, JAKMIP1, JAKMIP3, JDP2, JMJD6, JPH4, JPT1, KCNC1, KCNC3, KCNG1, KCNMB4, KCTD9, KDELR3, KIF11, KIF14, KIF15, KIF17, KIF18A, KIF20A, KIF20B, KIF22, KIF23, KIF24, KIF2A, KIF2C, KIF4A, KIF5C, KIFC1, KIFC3, KIR3DL1, KLHL13, KLHL5, KMT5A, KNL1, KNSTRN, KNTC1, KPNA2, KRT32, L1CAM, LAG3, LAMA1, LAMP3, LASP1, LATS2, LBH, LBR, LCAT, LCN15, LCTL, LDAF1, LDHA, LDHC, LDLR, LEAP2, LGALS1, LIG1, LINGO1, LMCD1, LMF2, LMNA, LMNB1, LMO7, LNPK, LONRF1, LOXL1, LPCAT3, LRATD2, LRCH2, LRR1, LRRC46, LRRC49, LRRC73, LRRC75A, LRRC8C, LRRC8E, LSM11, LTBP1, LUM, MAD2L1, MAD2L2, MAFF, MAN1C1, MAP1A, MAP3K1, MAP3K14, MAP3K6, MAPK1, MAPK11, MAPK3, MAPK9, MAPRE3, MARCHF11, MARCHF3, MAST4, MASTL, MB21D2, MCHR1, MCM10, MCM2, MCM3, MCM4, MCM5, MCM6, MCM7, MCM8, MCMBP, MCU, MCUB, MDC1, MDFI, MDFIC, ME1, MEIS3, MELK, MERTK, MFSD2A, MGAT4A, MGME1, MICA, MICAL3, MICALL2, MICB, MICOS10-NBL1, MIS18A, MIS18BP1, MKI67, MMS22L, MND1, MOXD1, MPP1, MPP2, MRAP2, MRC2, MRM1, MRTFB, MSH2, MSH5, MSH6, MT-ND6, MTBP, MTFP1, MTFR2, MTHFD1L, MTHFD2, MTMR11, MTSS1, MVK, MXD3, MYADM, MYB, MYBL1, MYBL2, MYCBP, MYCL, MYH10, MYLK, MYO19, NAA50, NAB2, NACAD, NACC2, NAGA, NAP1L4, NASP, NAT2, NAV1, NAV2, NCAPD2, NCAPD3, NCAPG, NCAPG2, NCAPH, NCAPH2, NDC1, NDC80, NDE1, NDOR1, NECTIN1, NECTIN2, NEIL3, NEK2, NEMP1, NES, NET1, NFKBIB, NFKBID, NHS, NIBAN1, NIBAN2, NID1, NKD2, NKX3-1, NMB, NMRAL1, NMU, NOTCH3, NPAS2, NPLOC4, NQO2, NR3C1, NRARP, NRF1, NRG1, NRGN, NRIP3, NRM, NRP2, NRXN2, NSD2, NT5E, NTAN1, NTMT1, NTN1, NTRK1, NUDT1, NUF2, NUP107, NUP155, NUP210, NUP50, NUP62CL, NUSAP1, NXN, OAS3, ODAD3, ODAM, ODF2, OGFRL1, OIP5, OLFM2, ORC1, ORC6, OSBPL10, OSMR, OTULINL, P4HA2, PACSIN1, PACSIN2, PACSIN3, PAFAH1B1, PAG1, PAK1, PALM3, PALMD, PAQR4, PAQR5, PARP9, PARPBP, PASK, PAX6, PBK, PBX3, PBX4, PCDHAC2, PCK2, PCLAF, PCMT1, PCNA, PCSK7, PDE4A, PDE7A, PDE9A, PDIA5, PDK2, PDK3, PDLIM2, PDLIM5, PDS5A, PEG3, PFKFB2, PFN2, PGAM5, PGF, PGM2, PHF19, PHGDH, PHTF1, PIERCE1, PIF1, PIGL, PIH1D2, PIMREG, PIR, PITPNM1, PKIB, PKMYT1, PKN3, PLA2G3, PLAUR, PLCD3, PLCXD1, PLEKHA2, PLEKHA4, PLEKHA6, PLEKHG2, PLEKHO2, PLK1, PLK3, PLK4, PLOD1, PLP2, PLPP2, PLXNA4, PML, PMM1, PNMT, POC1A, POGLUT3, POLA2, POLD1, POLD3, POLE, POLE2, POLQ, POU4F1, PPEF1, PPFIA4, PPFIBP2, PPIL6, PPM1E, PPM1F, PPP1R13L, PPP1R18, PPP2R1B, PRADC1, PRAME, PRC1, PRDM12, PRDX1, PRIM1, PRIM2, PRIMA1, PRKACB, PRKCA, PRKCD, PRLH, PRMT2, PROC, PROCR, PROSER2, PROSER3, PRPS1L1, PRR11, PRR13, PRSS12, PRSS2, PRSS3, PSAT1, PSMC3IP, PSMD11, PSMD2, PSRC1, PTN, PTPN18, PTPRU, PTTG1, PTTG2, PUSL1, PXMP2, RAB11FIP5, RAB15, RAB26, RAB27A, RAB3IL1, RAB42, RAC2, RACGAP1, RAD18, RAD51, RAD51AP1, RAD51B, RAD54B, RAD54L, RAD9A, RANBP1, RANGAP1, RARG, RASD2, RASGRP2, RASIP1, RASL10B, RASSF2, RASSF7, RBL1, RBM24, RCCD1, RCN3, RDM1, RDX, RECQL, RECQL4, RECQL5, REEP4, RELL1, RELL2, RELT, RET, RFC2, RFC3, RFC4, RFC5, RFFL, RFLNB, RFWD3, RFX2, RGP1, RGS19, RHBDF1, RHEBL1, RHOF, RIC1, RIN1, RMI2, RNASEH2A, RND2, RNF157, RNF175, ROR1, RPA3, RPRD1A, RPS26, RPS6KA1, RPS6KL1, RRAS, RRM1, RRM2, RSKR, RTKN2, RTN4R, RTTN, RUMY1, RUMY4, RUSC1, S100A10, S100A11, S100A3, S100PBP, S1PR2, SACK1D, SAE1, SAMD9L, SAMHD1, SAP25, SAPCD1, SAPCD2, SCN5A, SCN8A, SDC3, SEC22A, SEC24A, SEC24D, SEC61A2, SEMA5B, SEPTIN6, SFXN3, SGMS2, SGO1, SGO2, SH2B3, SH2D3C, SH3BP1, SH3GL3, SH3RF1, SH3TC1, SHB, SHC1, SHC3, SHCBP1, SHISA3, SHMT1, SHMT2, SHOX2, SIGIRR, SIGLEC16, SIPA1, SIRPA, SIX2, SKA1, SKA2, SKA3, SKIDA1, SKP2, SLBP, SLC16A3, SLC16A5, SLC19A3, SLC1A3, SLC1A5, SLC22A17, SLC25A10, SLC2A1, SLC2A14, SLC30A3, SLC36A4, SLC37A4, SLC3A2, SLC44A2, SLC45A3, SLC4A11, SLC4A8, SLC5A6, SLC6A15, SLC7A11, SLC7A5, SLC9A1, SLC9D1, SLCO3A1, SLCO4A1, SLF1, SLF2, SLX1A, SMC2, SMC4, SMPD3, SNRNP48, SNX25, SOAT1, SOCS3, SP100, SPA17, SPAG4, SPAG5, SPATA13, SPATA2L, SPATA6, SPC24, SPC25, SPDEF, SPDL1, SPEF1, SPINK2, SPINK4, SPRED1, SPRED2, SPRY1, SPRY2, SREBF1, SRGAP2, SRGAP2B, SRGAP2C, SRRM3, SSBP4, SSH1, SSH2, STAC2, STARD10, STARD4, STARD5, STAU2, STEAP1, STEAP1B, STIL, STIM2, STK17B, STK32C, STRA6, STRIP2, STXBP5, SUN2, SUV39H1, SUV39H2, SV2A, SVIL, SYNPO2, SYT9, TACC1, TACC3, TAF1A, TAF5, TAGLN2, TAGLN3, TBC1D1, TBC1D31, TBCD, TBX1, TBXA2R, TCF15, TCF19, TCF7, TCOF1, TEAD4, TEDC1, TEDC2, TEKT2, TERT, TEX15, TEX19, TFEB, TGFB1, THOC3, THSD7A, TICRR, TIMELESS, TIPIN, TJP2, TK1, TLE4, TLNRD1, TLR3, TMC6, TMCC2, TMEM100, TMEM107, TMEM108, TMEM121, TMEM151B, TMEM158, TMEM237, TMEM245, TMEM52, TMEM54, TMEM63C, TMEM67, TMPO, TMSB15A, TMT1B, TMUB1, TNFAIP2, TNFRSF12A, TNFRSF1A, TNFSF9, TNIK, TNS3, TONSL, TOP2A, TOPBP1, TOX2, TP53I11, TP73, TPPP3, TPST1, TPX2, TRAF2, TRAF3IP2, TRAIP, TRDMT1, TREX1, TRIB2, TRIB3, TRIM3, TRIM36, TRIM46, TRIM47, TRIM7, TRIP10, TRIP13, TRNP1, TROAP, TRPM4, TRPV2, TSKS, TSPAN4, TTC39A, TTC7A, TTK, TTLL7, TUBA1A, TUBA1B, TUBA3C, TUBA4A, TUBB, TUBB2A, TUBB2B, TUBB3, TUBB4B, TUBB6, TUBB8, TUBG1, TUBG2, TWF2, TXNRD1, TYMS, TYRO3, UBALD2, UBE2C, UBE2S, UBE2T, UBE3B, UBL4A, UHRF1, ULBP1, UNC5B, UNC5C, UPP1, USP1, USP31, USP37, VAMP1, VASH2, VAT1, VAT1L, VEGFD, VLDLR, VRK1, VWA1, WARS1, WDHD1, WDR44, WDR54, WDR62, WDR76, WDR86, WEE1, WLS, WNT6, WRAP53, WT1, WWOX, YARS1, YBX2, ZAR1, ZC2HC1C, ZCCHC8, ZFP36, ZFYVE28, ZGRF1, ZNF367, ZNF578, ZNF587, ZNF608, ZNF695, ZNF700, ZNF703, ZNF730, ZNFX1, ZWILCH, ZWINT
Column: 41420_2018_59_MOESM2_ESM.xls-Alectinib-Unnamed_1
Caption: and subjected to a gene ontology analysis using Metascape (Fig. 2a, b; Supplementary Table **1**)  Supplementary Table 1

Paper: PMC5945735 (part 1 of 3)
